Paper: PMC12542116
Source: Rummagene, which extracts columns of genes from supplementary tables. Genes are given as human symbols even where the study used another organism, and not in the table's order.

Column: 12935_2025_4013_MOESM1_ESM.docx-0-Surface_antigen
Genes (8): ANPEP, CD19, CD22, CD38, MME, PTPRC, SDC1, TFRC
